Paper: PMC6317340
Gene lists read by software from the paper's tables and supplementary files (Rummagene). Names were converted to human gene symbols, whatever the organism studied; row order is not kept.

Column: v1.xml-Table_1-Gene
Genes (8): GSTM1, OR4C13, OR51D1, OR6K2, OR8D4, PON1, TAAR5, TAS2R1
